Paper: PMC5405183 (part 5 of 6)
Source: Rummagene, which extracts columns of genes from supplementary tables. Genes are given as human symbols even where the study used another organism, and not in the table's order.

Column: mmc3.xlsx-BCM_BPRC-Reference_intervals_calculated_from_proteins_detected_in_at_least_10_of_samples_in_BCM_plus_BPRC_dataset_167_donors_497_urine_proteomes
Caption: derived from combined BCM and BPRC dataset was designated as the tentative pan-human RIs (**Supplementary Table 3**)  Pan-human reference intervals
Genes (2018): A1BG, A2M, A2ML1, AARS1, ABAT, ABCB1, ABCB6, ABCC2, ABCC4, ABCD3, ABCD4, ABCF3, ABHD14B, ABI1, ABLIM1, ACAA1, ACAA2, ACAD8, ACAD9, ACADM, ACADS, ACADSB, ACADVL, ACAT1, ACAT2, ACE, ACE2, ACLY, ACO1, ACO2, ACOT11, ACOX1, ACOX3, ACP1, ACP2, ACP3, ACSF2, ACSL1, ACSL3, ACSL4, ACSM2A, ACSM2B, ACSM3, ACSS1, ACSS2, ACSS3, ACTBL2, ACTN1, ACTN4, ACTR1A, ACTR1B, ACTR2, ACTR3, ACY1, ACY3, ADAM10, ADAMDEC1, ADH5, ADH6, ADSS2, AFDN, AFG3L2, AGL, AGMAT, AGRN, AGT, AHCY, AHCYL1, AHNAK, AHSG, AIDA, AIF1L, AIFM1, AIMP2, AK1, AK2, AK3, AKR1A1, AKR1B1, AKR1B10, AKR1C3, AKR1E2, AKR7A2, AKR7A3, ALAD, ALB, ALDH16A1, ALDH1A1, ALDH1A3, ALDH1B1, ALDH1L1, ALDH1L2, ALDH2, ALDH3A1, ALDH3A2, ALDH3B1, ALDH4A1, ALDH5A1, ALDH6A1, ALDH7A1, ALDH8A1, ALDH9A1, ALDOA, ALDOB, ALDOC, ALOX12, ALOX12B, ALOX15B, ALPL, AMBP, AMN, AMY2A, AMY2B, ANG, ANGPTL2, ANKFY1, ANKRD22, ANO6, ANPEP, ANXA1, ANXA11, ANXA13, ANXA2, ANXA3, ANXA4, ANXA5, ANXA6, ANXA7, ANXA9, AOC1, AOX1, AP1B1, AP1G1, AP1M1, AP1M2, AP1S1, AP2A1, AP2A2, AP2B1, AP2M1, AP3B1, AP3D1, APCS, APEH, APMAP, APOA1, APOA4, APOA5, APOC3, APOD, APOE, APOH, APPL1, APPL2, APRT, AQP1, AQP2, AQP7, ARCN1, ARF4, ARF5, ARF6, ARHGAP1, ARHGAP18, ARHGDIA, ARHGDIB, ARHGEF10L, ARL1, ARL13B, ARL15, ARL3, ARL6, ARL8A, ARL8B, ARMC9, ARPC1A, ARPC1B, ARPC2, ARPC3, ARPC4, ARPC5, ARPC5L, ARRDC1, ARSA, ARSB, ARSF, ARSL, ASAH1, ASL, ASMTL, ASPA, ASPDH, ASRGL1, ASS1, ATIC, ATL3, ATP12A, ATP1A1, ATP1B1, ATP2A2, ATP5F1A, ATP5F1B, ATP5F1C, ATP5MG, ATP5MK, ATP5PB, ATP5PD, ATP5PO, ATP6AP1, ATP6AP2, ATP6V0A1, ATP6V0A4, ATP6V0C, ATP6V0D1, ATP6V0D2, ATP6V1A, ATP6V1B1, ATP6V1B2, ATP6V1C1, ATP6V1C2, ATP6V1D, ATP6V1E1, ATP6V1F, ATP6V1G1, ATP6V1H, ATP8B1, ATP9A, ATRN, AXL, AZGP1, AZU1, B2M, B4GALT1, BAIAP2, BAIAP2L1, BASP1, BBOX1, BCAM, BCAP31, BCAS1, BCAT2, BCKDHA, BCR, BDH1, BDH2, BGN, BHMT, BHMT2, BIN1, BKGD, BLMH, BLVRA, BLVRB, BPHL, BPI, BPIFB1, BPIFB2, BPNT1, BROX, BSG, BST1, BTD, BZW1, C11orf52, C16orf89, C1QC, C1R, C1RL, C1S, C1orf116, C3, C4A, C5, C7, C8B, C8G, C9, CA1, CA12, CA2, CA4, CAB39, CAB39L, CACNA2D1, CALB1, CALML3, CALR, CAMK2D, CAMP, CAND1, CANX, CAP1, CAPG, CAPN1, CAPN2, CAPN5, CAPN7, CAPNS1, CAPS, CAPZA1, CAPZA2, CAPZB, CARMIL1, CAT, CBR1, CBR3, CC2D1A, CC2D1B, CCM2, CCNY, CCT2, CCT3, CCT4, CCT5, CCT6A, CCT7, CCT8, CD14, CD151, CD177, CD2AP, CD38, CD46, CD47, CD55, CD59, CD63, CD81, CD82, CD9, CDC37, CDC42, CDC42BPB, CDC50A, CDH1, CDH15, CDH16, CDHR2, CDHR5, CEACAM1, CEACAM5, CEACAM6, CEACAM7, CEACAM8, CEL, CEP104, CES2, CETP, CFB, CFD, CFH, CFI, CFL1, CFL2, CHDH, CHID1, CHMP1A, CHMP1B, CHMP2A, CHMP2B, CHMP4A, CHMP4B, CHMP4C, CHMP5, CHMP6, CHP1, CIB1, CILK1, CILP2, CKAP4, CKB, CLCA4, CLDN2, CLEC3B, CLIC1, CLIC3, CLIC4, CLIC5, CLIC6, CLN3, CLRN3, CLTC, CLTRN, CLU, CMAS, CMBL, CMPK1, CNDP2, CNFN, CNN3, CNP, CNTN1, COASY, COL15A1, COL18A1, COL4A2, COL6A1, COL6A3, COMT, COPA, COPB1, COPB2, COPE, COPG1, COPS2, COPS4, COQ9, CORO1A, CORO1B, CORO1C, COTL1, COX4I1, COX5A, COX5B, COX6C, COX7A2, COXFA4, CP, CPB2, CPE, CPM, CPN2, CPNE1, CPNE3, CPNE5, CPNE6, CPNE8, CPPED1, CPQ, CPT1A, CPT2, CPVL, CPXM2, CR1, CRABP2, CRAT, CRB2, CRIM1, CRIP2, CRISP3, CRK, CRKL, CRNN, CROCC, CROT, CRYAA, CRYAB, CRYL1, CRYM, CRYZ, CS, CSE1L, CSK, CSNK1A1, CSPG4, CSPP1, CSRP1, CST3, CSTA, CSTB, CTDSP1, CTH, CTNNA1, CTNNB1, CTNND1, CTSA, CTSB, CTSC, CTSD, CTSG, CTSH, CTSZ, CTTN, CUBN, CUL3, CYB5A, CYB5R1, CYB5R3, CYBB, CYBRD1, CYC1, CYFIP1, CYFIP2, CYP4F22, CYRIB, CYSRT1, CYSTM1, DAB2, DAD1, DAG1, DARS1, DARS2, DBI, DBNL, DBT, DCD, DCDC2, DCPH1, DCTN1, DCTN2, DCXR, DDAH1, DDAH2, DDB1, DDC, DDOST, DDR1, DDT, DDX1, DDX17, DDX39B, DDX3X, DDX6, DECR1, DERA, DGLUCY, DHRS1, DHRS2, DHRS7, DHRS9, DHX9, DIAPH1, DIAPH2, DIP2B, DIP2C, DLAT, DLD, DLST, DMGDH, DNAJA1, DNAJA2, DNAJB1, DNAJC11, DNAJC13, DNAJC5, DNASE1, DNM1L, DNM2, DNM3, DNPEP, DNPH1, DOP1B, DPEP1, DPP3, DPP4, DPP7, DPT, DPYS, DPYSL2, DSC2, DSC3, DSG1, DSG3, DSP, DSTN, DUOX2, DUSP14, DUSP3, DYNC1H1, DYNC1I2, DYRK2, EBP, ECH1, ECHDC1, ECHDC3, ECHS1, ECI1, ECI2, ECM1, EDIL3, EEA1, EEF1A1, EEF1B2, EEF1D, EEF1E1, EEF1G, EEF2, EFEMP1, EFEMP2, EFHD2, EFNB1, EFR3A, EGF, EHD1, EHD3, EHD4, EHHADH, EIF2S1, EIF2S3, EIF3A, EIF3B, EIF3D, EIF3E, EIF3F, EIF3I, EIF3L, EIF3M, EIF4A1, EIF4A2, EIF4A3, EIF4E, EIF4G1, EIF5, EIF6, ELANE, ELOB, EML2, ENDOD1, ENDOU, ENO1, ENO3, ENOSF1, ENPEP, ENPP3, ENPP6, EPHB4, EPHB6, EPHX1, EPHX2, EPPK1, EPRS1, EPS8, EPS8L1, EPS8L2, ERGIC1, ERLIN2, ERMP1, ERO1A, ERP29, ERP44, ESD, ESYT1, ETF1, ETFA, ETFB, ETFDH, ETHE1, EVPL, EXOC3, EXOC4, EXOC5, EXOC7, EXOC8, EZR, F11, F11R, F2, F7, F9, FABP1, FABP3, FABP5, FAH, FAHD1, FAM151A, FAM162A, FARSB, FASN, FAT4, FBLN1, FBLN5, FBLN7, FBP1, FCGBP, FCN2, FCSK, FDXR, FECH, FERMT2, FGA, FGB, FGG, FGL2, FH, FKBP1A, FKBP4, FLG, FLG2, FLII, FLNA, FLNB, FLOT1, FLOT2, FMO1, FN1, FN3K, FNBP1L, FNTA, FOLH1, FOLR1, FREM2, FRK, FSCN1, FTCD, FTH1, FTL, FUCA1, FUCA2, G6PD, GAA, GAL3ST1, GALC, GALE, GALK1, GALK2, GALM, GALNS, GALNT1, GALNT18, GAMT, GANAB, GAPDH, GAPDHS, GART, GAS6, GATD1, GATD3, GATM, GBA1, GBE1, GBP6, GC, GCA, GCDH, GCLC, GCN1, GDA, GDI1, GDI2, GDPD3, GET3, GFPT1, GFUS, GGACT, GGCT, GGH, GGT1, GGT6, GHITM, GIPC1, GIPC2, GK, GLA, GLB1, GLG1, GLIPR2, GLMP, GLO1, GLOD4, GLRX, GLS, GLTP, GLUD1, GLUL, GLYAT, GM2A, GMDS, GMPPA, GMPPB, GMPR2, GNA11, GNA13, GNA15, GNAI1, GNAI2, GNAI3, GNAQ, GNAS, GNB1, GNB2, GNG12, GNG5, GNG7, GNPDA1, GNS, GOT1, GOT2, GPC1, GPC3, GPC4, GPD1, GPD1L, GPD2, GPI, GPR155, GPRC5A, GPRC5B, GPRC5C, GPS1, GPT, GPX1, GPX3, GPX4, GRB2, GRHPR, GRINA, GRTP1, GSN, GSR, GSS, GSTA1, GSTA2, GSTK1, GSTM1, GSTM2, GSTM3, GSTO1, GSTP1, GSTT1, GUK1, GUSB, GYS1, GYS2, H1-0, HAAO, HACL2, HADH, HADHA, HADHB, HAGH, HAO2, HARS1, HBB, HBD, HDAC6, HDHD2, HDLBP, HEBP1, HEBP2, HEXA, HEXB, HGD, HGS, HIBADH, HIBCH, HINT1, HINT2, HINT3, HIP1R, HK1, HK2, HK3, HLA-A, HLA-C, HLA-DRA, HLA-DRB1, HMCN1, HMGCL, HMGCS1, HMGCS2, HMOX1, HMOX2, HNMT, HNRNPA1, HNRNPA2B1, HNRNPA3, HNRNPC, HNRNPD, HNRNPH1, HNRNPH2, HNRNPK, HNRNPL, HNRNPM, HNRNPU, HNRNPUL2, HOGA1, HP, HPCAL1, HPD, HPGD, HPN, HPRT1, HPX, HRG, HRNR, HSD11B2, HSD17B10, HSD17B12, HSD17B4, HSD17B8, HSDL2, HSP90AA1, HSP90AB1, HSP90B1, HSPA12A, HSPA2, HSPA4, HSPA4L, HSPA5, HSPA8, HSPA9, HSPB1, HSPD1, HSPG2, HSPH1, HTRA1, HUWE1, HYAL1, HYOU1, IAH1, IARS1, IARS2, IDE, IDH1, IDH2, IDH3A, IGF2R, IGFALS, IGFBP7, IGLL5, IGSF8, IL18, IL1RN, IL36A, ILF2, ILK, IMMT, IMPA2, IMPDH2, INHBE, INPP5E, IPO5, IPO7, IQGAP1, IQGAP2, ISLR, ISOC1, ISOC2, IST1, ITCH, ITGA3, ITGAM, ITGAV, ITGB1, ITGB2, ITIH1, ITIH3, ITIH4, ITIH5, ITLN1, ITM2B, IVD, IVL, JCHAIN, JUP, KALRN, KARS1, KCTD12, KHK, KIF12, KIF13B, KIF3A, KIF3B, KIF5B, KIFAP3, KL, KLC4, KLK10, KLK12, KLK13, KLK3, KMO, KNG1, KPNB1, KRAS, KRIT1, KRT1, KRT10, KRT13, KRT14, KRT15, KRT16, KRT17, KRT18, KRT19, KRT2, KRT20, KRT3, KRT4, KRT5, KRT6A, KRT6B, KRT6C, KRT7, KRT76, KRT77, KRT78, KRT8, KRT80, KRT82, KRT9, KYAT3, LAMA5, LAMB2, LAMC1, LAMP1, LAMP2, LAMTOR1, LANCL1, LAP3, LARS1, LASP1, LBP, LCAT, LCN2, LCP1, LDHA, LDHB, LETM1, LGALS3, LGALS3BP, LGALS8, LIN7C, LMAN1, LMAN2, LMNA, LMNB2, LMO7, LONP1, LPL, LRBA, LRG1, LRP2, LRPPRC, LRRC15, LRRC47, LRRC57, LRRK2, LSR, LSS, LTA4H, LTF, LY6D, LYN, LYPLA1, LYPLA2, LYPLAL1, LYZ, MAB21L4, MACROD1, MACROH2A1, MAL2, MAN1A1, MAN1C1, MAN2A1, MAN2A2, MAN2B1, MAN2B2, MAOA, MAOB, MAP2K1, MAP2K2, MAPK1, MAPK13, MAPK14, MAPK3, MARCHF2, MARCKS, MASP2, MAT2A, MAT2B, MBTPS1, MCCC1, MCCC2, MCTS1, MDH1, MDH2, ME1, MEAK7, MEGF8, MELTF, MEMO1, METAP1, MFAP4, MFGE8, MGAM, MGAT1, MGAT5, MGLL, MGP, MGST1, MGST3, MICAL1, MIF, MINDY1, MIOX, MITD1, MLEC, MME, MMP9, MMRN2, MMUT, MNDA, MPI, MPO, MPST, MRGPRF, MRI1, MSN, MSRA, MT-CO2, MTCH2, MTHFD1, MTPN, MUC1, MUC13, MUC21, MUC5B, MVB12A, MVB12B, MVD, MVK, MVP, MXRA5, MXRA8, MYH10, MYH14, MYH9, MYL6, MYLK, MYO15A, MYO1B, MYO1C, MYO1D, MYO1E, MYO5B, MYO6, MYOC, MYOF, NAAA, NACA, NAGA, NAGK, NAGLU, NAMPT, NANS, NAP1L4, NAPA, NAPG, NAPRT, NAPSA, NARS1, NAT8, NAXE, NBEAL2, NCCRP1, NCKAP1, NCSTN, NDRG1, NDRG2, NDUFA10, NDUFA11, NDUFA12, NDUFA9, NDUFB10, NDUFB4, NDUFB9, NDUFS1, NDUFS2, NDUFS3, NDUFS7, NDUFS8, NDUFV1, NDUFV2, NEBL, NECTIN2, NECTIN4, NEDD4L, NEU1, NF2, NFASC, NHERF1, NHERF2, NHLRC3, NIBAN1, NIBAN2, NID1, NIPSNAP1, NIPSNAP2, NIT1, NIT2, NLRX1, NNT, NONO, NPC1, NPC2, NPEPPS, NPHS1, NPHS2, NPNT, NPR3, NQO1, NQO2, NRAS, NRBP1, NSDHL, NSF, NSFL1C, NT5C, NT5C2, NT5E, NUCB1, NUMA1, NUTF2, OAF, OGDH, OGDHL, OLA1, OLFM4, OPLAH, OPTN, ORM1, OSBP, OSTF1, OTUB1, OXCT1, OXSR1, P2RX4, P4HB, PA2G4, PACSIN2, PACSIN3, PAFAH1B1, PAFAH1B2, PAFAH1B3, PAH, PAICS, PAK4, PALM, PALS1, PAPSS2, PARD6B, PARK7, PARP4, PATJ, PBLD, PC, PCBD1, PCBP1, PCBP2, PCCA, PCCB, PCDH12, PCDHGC3, PCK1, PCK2, PCMT1, PCOLCE, PCYOX1, PCYT2, PDCD10, PDCD6, PDCD6IP, PDE12, PDE8A, PDGFRB, PDHA1, PDHB, PDIA3, PDIA4, PDIA6, PDLIM1, PDLIM2, PDLIM5, PDXK, PDXP, PDZK1, PDZK1IP1, PEBP1, PEBP4, PEF1, PEPD, PERP, PFKL, PFKM, PFKP, PFN1, PFN2, PGAM1, PGD, PGK1, PGLS, PGLYRP1, PGLYRP2, PGM1, PGM2, PGM3, PGRMC1, PGRMC2, PHB1, PHB2, PHGDH, PHPT1, PHYHD1, PICALM, PIGR, PIP, PIP4K2C, PIP4P1, PITPNA, PKD2, PKLR, PKM, PKN2, PKP1, PKP3, PLA2G4D, PLA2R1, PLAA, PLAU, PLBD1, PLCD1, PLCG2, PLD3, PLEC, PLEKHB2, PLG, PLIN3, PLLP, PLOD1, PLOD3, PLP2, PLPBP, PLPP1, PLS1, PLS3, PLSCR1, PLSCR4, PLXNB2, PMVK, PNP, PNPO, PODXL, POF1B, POMGNT1, POR, PPA1, PPA2, PPCS, PPIA, PPIB, PPIC, PPIF, PPL, PPME1, PPP1CA, PPP1CB, PPP1R21, PPP1R7, PPP2R1A, PPP2R2A, PPP2R5A, PPT1, PRCP, PRDX1, PRDX2, PRDX3, PRDX5, PRDX6, PREP, PRG2, PRKAA1, PRKAA2, PRKAB1, PRKAG1, PRKAR1A, PRKAR2A, PRKCA, PRKCD, PRKCI, PRKCSH, PRKCZ, PRKDC, PRMT5, PROM1, PROM2, PROZ, PRSS23, PRSS8, PRTN3, PRXL2A, PRXL2B, PSAP, PSAT1, PSCA, PSMA1, PSMA2, PSMA3, PSMA4, PSMA5, PSMA6, PSMA7, PSMB1, PSMB2, PSMB3, PSMB4, PSMB5, PSMB6, PSMB7, PSMB8, PSMC1, PSMC2, PSMC3, PSMC4, PSMC5, PSMC6, PSMD1, PSMD11, PSMD12, PSMD13, PSMD14, PSMD2, PSMD3, PSMD5, PSMD6, PSMD7, PSMD8, PSME1, PSME2, PTBP1, PTER, PTGDS, PTGES3, PTGR1, PTGR2, PTK6, PTPA, PTPN11, PTPN13, PTPN23, PTPN6, PTPRJ, PTPRO, PTPRS, PTTG1IP, PYGB, PYGL, QDPR, QPCT, QPRT, QSOX1, RAB10, RAB11B, RAB11FIP1, RAB11FIP5, RAB12, RAB13, RAB14, RAB17, RAB18, RAB1A, RAB1B, RAB21, RAB22A, RAB23, RAB25, RAB27A, RAB27B, RAB29, RAB2A, RAB33B, RAB34, RAB35, RAB3A, RAB3B, RAB3D, RAB43, RAB4A, RAB5A, RAB5B, RAB5C, RAB6A, RAB7A, RAB8A, RAB8B, RABGGTA, RAC1, RAC2, RACK1, RAD23B, RALA, RALB, RAN, RAP1A, RAP1GDS1, RAP2B, RAPGEF3, RARRES2, RARS1, RBM47, RBP4, RBP5, RDH11, RDH12, RDX, RENBP, RETN, RGN, RHCG, RHOA, RHOB, RHOC, RHOF, RHOG, RHPN2, RIDA, RILPL2, RIPOR1, RNASE2, RNASE4, RNASE6, RNF13, RNH1, RNPEP, RO60, ROBO4, RP2, RPL10A, RPL11, RPL12, RPL13, RPL13A, RPL14, RPL15, RPL18, RPL18A, RPL21, RPL22, RPL23, RPL24, RPL27, RPL27A, RPL28, RPL3, RPL30, RPL35, RPL37A, RPL4, RPL5, RPL6, RPL7, RPL7A, RPL8, RPL9, RPLP0, RPLP1, RPN1, RPN2, RPS11, RPS12, RPS13, RPS15A, RPS16, RPS18, RPS2, RPS20, RPS23, RPS24, RPS3, RPS3A, RPS4X, RPS5, RPS6, RPS6KA1, RPS6KA3, RPS7, RPS8, RPS9, RPSA, RRAS, RRAS2, RTCA, RTCB, RTKN, RTN3, RTN4, RUVBL1, RUVBL2, S100A10, S100A11, S100A14, S100A16, S100A6, S100A8, S100A9, S100P, SACK1H, SACM1L, SAMD9, SAMHD1, SAMM50, SAT2, SBDS, SBSN, SCAMP2, SCARB2, SCCPDH, SCEL, SCFD1, SCIN, SCP2, SCPEP1, SCRN1, SCRN2, SDC4, SDCBP, SDCBP2, SDHA, SDHB, SDR16C5, SDR9C7, SDSL, SEC11A, SEC13, SEC14L2, SEC22B, SEC23B, SEC24C, SEC31A, SECTM1, SELENBP1, SEMA5A, SEMG1, SEMG2, SEPTIN11, SEPTIN7, SEPTIN9, SERINC1, SERPINA1, SERPINA3, SERPINA4, SERPINA5, SERPINA6, SERPINA7, SERPINB1, SERPINB12, SERPINB13, SERPINB2, SERPINB3, SERPINB4, SERPINB5, SERPINB6, SERPINC1, SERPIND1, SERPINF1, SERPINF2, SERPING1, SF3B3, SFN, SFPQ, SFRP1, SFXN1, SGPL1, SGSH, SH3BGRL, SH3BGRL3, SH3BP4, SH3GL1, SH3GLB2, SHANK2, SHMT1, SHMT2, SHPK, SI, SIAE, SKIC3, SLC11A2, SLC12A1, SLC12A3, SLC13A2, SLC13A3, SLC15A2, SLC17A3, SLC17A5, SLC1A1, SLC1A5, SLC22A11, SLC22A12, SLC22A13, SLC22A2, SLC22A4, SLC22A5, SLC22A6, SLC22A8, SLC23A1, SLC25A1, SLC25A10, SLC25A11, SLC25A12, SLC25A13, SLC25A24, SLC25A3, SLC25A4, SLC25A5, SLC25A6, SLC26A4, SLC27A2, SLC28A1, SLC2A1, SLC2A2, SLC2A5, SLC2A9, SLC30A7, SLC31A1, SLC34A1, SLC35F6, SLC36A2, SLC3A1, SLC3A2, SLC44A1, SLC44A2, SLC44A4, SLC47A1, SLC4A1, SLC4A4, SLC5A1, SLC5A10, SLC5A11, SLC5A12, SLC5A2, SLC5A8, SLC5A9, SLC6A19, SLC7A8, SLCO4C1, SLK, SMIM1, SMIM24, SMIM5, SMO, SMPD1, SMPDL3B, SMS, SNAP23, SNCG, SND1, SNF8, SNX1, SNX12, SNX18, SNX2, SNX27, SNX3, SNX4, SNX5, SNX6, SNX9, SOD1, SOD2, SOD3, SORD, SORL1, SORT1, SPAG9, SPAST, SPINT2, SPON2, SPP1, SPP2, SPPL2A, SPR, SPRR3, SPTAN1, SPTBN1, SPTBN2, SQOR, SRC, SRI, SSH3, SSR4, ST13, STAM2, STAMBP, STARD10, STAT1, STAT3, STEAP4, STIP1, STK11, STK24, STOM, STOML2, STRADB, STRAP, STRN, STT3A, STT3B, STUB1, STX12, STX3, STX7, STXBP1, STXBP2, STXBP3, STXBP4, SUCLA2, SUCLG1, SUCLG2, SUCNR1, SULT1C2, SULT2B1, SUN2, SURF4, SUSD2, SYK, SYNCRIP, SYNGR2, SYPL1, SYTL1, TACSTD2, TAGLN2, TALDO1, TAOK1, TAOK3, TAPBP, TARDBP, TARS1, TBC1D10A, TBC1D17, TBC1D24, TBCD, TC2N, TCN2, TCP1, TECR, TF, TFG, TGFBR3, TGM1, TGM2, TGM3, TGM4, THBS1, THBS4, THEM6, THY1, TIMP1, TJP1, TJP2, TKFC, TKT, TLN1, TLR3, TM7SF3, TMBIM1, TMCO1, TMED10, TMED9, TMEM106A, TMEM106B, TMEM192, TMEM256, TMEM33, TMEM43, TMEM63A, TMOD3, TMPRSS11B, TMPRSS11D, TMPRSS11E, TMPRSS2, TMT1A, TNFAIP2, TNXB, TOGARAM1, TOLLIP, TOM1, TOM1L1, TOM1L2, TOMM40, TOMM70, TP53I3, TPI1, TPM3, TPMT, TPP1, TPP2, TPRG1, TPST2, TPT1, TRAP1, TREH, TRHDE, TRIM16, TRIM25, TRIM29, TRIM47, TRIP10, TRPV5, TSG101, TSKU, TSN, TSPAN1, TSPAN3, TSPAN4, TSPAN6, TSPO, TST, TSTD1, TTC22, TTC38, TTLL12, TTR, TTYH3, TUBA1C, TUBA4A, TUBB, TUBB4A, TUBB4B, TUBB6, TUBB8, TUFM, TWF1, TWF2, TXN, TXNDC17, TXNDC5, TXNL1, TXNRD1, TYMP, UAP1L1, UBA1, UBA6, UBE2K, UBE2L3, UBE2N, UBL3, UBR4, UBXN6, UCHL1, UCHL3, UEVLD, UFL1, UGDH, UGGT1, UGP2, UGT1A6, UGT1A9, UGT2B7, ULK3, UMOD, UMPS, UNC45A, UPB1, UPK1A, UPK1B, UPK2, UPK3A, UPK3B, UPP1, UQCRC1, UQCRC2, UQCRFS1, UQCRQ, USO1, USP14, USP5, USP9X, VAMP8, VAPA, VARS1, VASN, VASP, VAT1, VAV3, VCL, VCP, VDAC1, VDAC2, VDAC3, VIL1, VIM, VMO1, VNN1, VPS25, VPS26A, VPS28, VPS29, VPS35, VPS36, VPS37B, VPS37C, VPS37D, VPS4A, VPS4B, VPS9D1, VTA1, VTN, VWA1, WARS1, WASF2, WASHC4, WASHC5, WASL, WBP2, WDR1, XPNPEP1, XPNPEP2, XPO1, XPO7, XPOT, XRCC5, XRCC6, XYLB, YARS1, YES1, YKT6, YOD1, YWHAB, YWHAE, YWHAG, YWHAH, YWHAQ, YWHAZ, ZDHHC1, ZG16, ZG16B, ZMPSTE24, ZNF185

Column: mmc3.xlsx-Female-Reference_intervals_calculated_from_proteins_detected_in_at_least_10_of_samples_in_female_dataset_69_donors_154_urine_proteomes
Caption: derived from combined BCM and BPRC dataset was designated as the tentative pan-human RIs (**Supplementary Table 3**)  Pan-human reference intervals
Genes (2004): A1BG, A2M, A2ML1, AACS, AARS1, ABAT, ABCB1, ABCB6, ABCD3, ABCD4, ABCE1, ABCF1, ABCF3, ABHD14B, ABI1, ABLIM1, ACAA1, ACAA2, ACAD9, ACADM, ACADS, ACADSB, ACADVL, ACAP2, ACAT1, ACAT2, ACE, ACE2, ACLY, ACO1, ACO2, ACOT11, ACOX1, ACOX3, ACP2, ACP3, ACSF2, ACSL1, ACSL3, ACSL4, ACSM2A, ACSM2B, ACSS1, ACSS2, ACTBL2, ACTN1, ACTN4, ACTR1A, ACTR1B, ACTR2, ACTR3, ACY1, ACY3, ADAM10, ADH5, ADH6, ADH7, ADK, ADSS2, AFDN, AFG3L2, AGL, AGMAT, AGPS, AGRN, AGT, AHCY, AHCYL1, AHNAK, AHSG, AIF1L, AIFM1, AIMP1, AIMP2, AK1, AK2, AK3, AKR1A1, AKR1B1, AKR1B10, AKR1C3, AKR7A2, AKR7A3, ALAD, ALB, ALDH16A1, ALDH1A1, ALDH1B1, ALDH1L1, ALDH1L2, ALDH2, ALDH3A1, ALDH3A2, ALDH3B1, ALDH4A1, ALDH5A1, ALDH6A1, ALDH7A1, ALDH8A1, ALDH9A1, ALDOA, ALDOB, ALDOC, ALOX12, ALOX12B, ALOX15B, ALOX5AP, ALPI, ALPL, AMACR, AMBP, AMPD3, AMY2A, AMY2B, ANG, ANGPTL2, ANKFY1, ANKRD13A, ANKRD22, ANO6, ANPEP, ANXA1, ANXA11, ANXA13, ANXA2, ANXA3, ANXA4, ANXA5, ANXA6, ANXA7, ANXA9, AOC1, AOX1, AP1B1, AP1G1, AP1M1, AP1M2, AP1S1, AP2A1, AP2A2, AP2B1, AP2M1, AP3B1, AP3D1, APCS, APEH, APMAP, APOA1, APOA4, APOA5, APOC3, APOD, APOE, APOH, APPL1, APPL2, APRT, AQP1, AQP2, AQP7, ARCN1, ARF4, ARF5, ARF6, ARHGAP1, ARHGAP18, ARHGAP27, ARHGDIA, ARHGDIB, ARHGEF10L, ARHGEF16, ARL1, ARL13B, ARL15, ARL3, ARL6IP5, ARL8A, ARL8B, ARMC9, ARPC1A, ARPC1B, ARPC2, ARPC3, ARPC4, ARPC5, ARPC5L, ARRDC1, ARSA, ARSB, ARSF, ARSL, ASAH1, ASL, ASPA, ASPDH, ASRGL1, ASS1, ATIC, ATL3, ATP11A, ATP12A, ATP1A1, ATP1B1, ATP2A2, ATP5F1A, ATP5F1B, ATP5F1C, ATP5MG, ATP5MK, ATP5PB, ATP5PD, ATP5PO, ATP6AP1, ATP6AP2, ATP6V0A1, ATP6V0A4, ATP6V0C, ATP6V0D1, ATP6V0D2, ATP6V1A, ATP6V1B1, ATP6V1B2, ATP6V1C1, ATP6V1C2, ATP6V1D, ATP6V1E1, ATP6V1G1, ATP6V1H, ATP8B1, ATRN, AZU1, B2M, B3GNT3, B4GALT1, BAIAP2, BAIAP2L1, BASP1, BBOX1, BCAM, BCAP31, BCAT2, BCKDHA, BCO1, BDH1, BDH2, BGN, BHMT, BHMT2, BICDL2, BIN1, BKGD, BLMH, BLVRA, BLVRB, BPGM, BPI, BPIFB1, BPNT1, BROX, BSG, BST1, BZW1, C11orf52, C1QC, C1RL, C1orf116, C3, C4A, C5, C8B, C9, CA1, CA12, CA2, CA4, CAB39, CAB39L, CACNA2D1, CACYBP, CALB1, CALML3, CALR, CAMK2D, CAMP, CAND1, CANX, CAP1, CAPG, CAPN1, CAPN2, CAPN5, CAPN7, CAPNS1, CAPS, CAPZA1, CAPZA2, CAPZB, CARHSP1, CARM1, CARMIL1, CAT, CBR1, CBR3, CC2D1A, CCDC6, CCNY, CCT2, CCT3, CCT4, CCT5, CCT6A, CCT7, CCT8, CD14, CD177, CD2AP, CD47, CD55, CD59, CD63, CD81, CD82, CD9, CDC37, CDC42, CDC42BPB, CDC50A, CDH1, CDHR2, CDHR5, CDK5RAP3, CEACAM1, CEACAM5, CEACAM6, CEACAM7, CEACAM8, CEL, CERT1, CES2, CETP, CFB, CFD, CFH, CFI, CFL1, CFL2, CHMP1A, CHMP1B, CHMP2A, CHMP2B, CHMP4A, CHMP4B, CHMP4C, CHMP5, CHMP6, CHP1, CKAP4, CKB, CLCA4, CLDN2, CLEC3B, CLIC1, CLIC3, CLIC4, CLIC6, CLINT1, CLRN3, CLTC, CLTRN, CLU, CMAS, CMBL, CMPK1, CNDP2, CNFN, CNN2, CNN3, CNP, CNTN1, COASY, COL15A1, COL18A1, COL4A2, COL6A1, COL6A3, COMT, COPA, COPB1, COPB2, COPE, COPG1, COPG2, COPS2, COPS4, CORO1A, CORO1B, CORO1C, COTL1, COX4I1, COX5A, COX5B, COX6B1, COX6C, COX7A2, COXFA4, COXFA4L3, CP, CPE, CPM, CPN2, CPNE1, CPNE3, CPNE5, CPNE6, CPNE8, CPPED1, CPQ, CPT2, CPVL, CR1, CRABP2, CRAT, CRB2, CRIM1, CRIP2, CRISP3, CRK, CRKL, CRNN, CROCC, CROT, CRYAB, CRYBG2, CRYL1, CRYM, CRYZ, CS, CSE1L, CSK, CSNK1A1, CSPG4, CSRP1, CST3, CSTA, CSTB, CTDSP1, CTNNA1, CTNNB1, CTNND1, CTSA, CTSB, CTSC, CTSD, CTSG, CTSH, CTSZ, CTTN, CUBN, CUL3, CXCL12, CYB5A, CYB5R1, CYB5R3, CYBA, CYBB, CYBRD1, CYC1, CYFIP1, CYFIP2, CYP4A11, CYP4F22, CYRIB, CYSRT1, CYSTM1, DAB2, DAD1, DARS1, DARS2, DBI, DBNL, DBT, DCD, DCDC2, DCPH1, DCTN1, DCTN2, DCXR, DDAH1, DDAH2, DDB1, DDC, DDOST, DDT, DDX1, DDX17, DDX39B, DDX3X, DDX6, DECR1, DERA, DGKA, DGLUCY, DHCR24, DHRS1, DHRS2, DHRS9, DHX9, DIAPH1, DIAPH2, DIP2B, DLAT, DLD, DLST, DNAJA1, DNAJA2, DNAJB1, DNAJC11, DNAJC13, DNAJC5, DNASE1, DNM1L, DNM2, DNM3, DNPEP, DNPH1, DOCK9, DOP1B, DPEP1, DPP3, DPP4, DPP7, DPT, DPYS, DPYSL2, DSC2, DSG1, DSG3, DSP, DSTN, DUOX1, DUOX2, DUSP14, DUSP3, DYNC1H1, DYNC1I2, DYNC1LI2, DYNLL1, DYRK2, EBP, ECH1, ECHDC1, ECHS1, ECI1, ECI2, ECM1, EDIL3, EEA1, EEF1A1, EEF1B2, EEF1D, EEF1E1, EEF1G, EEF2, EFEMP1, EFHD2, EGF, EHD1, EHD3, EHD4, EHHADH, EIF2S1, EIF2S2, EIF2S3, EIF3A, EIF3B, EIF3D, EIF3E, EIF3F, EIF3H, EIF3I, EIF3L, EIF3M, EIF4A1, EIF4A2, EIF4A3, EIF4E, EIF4G1, EIF4G2, EIF4H, EIF5, EIF5A, EIF6, ELANE, ELOB, ELOC, EMC1, EML2, EMP1, ENDOD1, ENDOU, ENO1, ENO3, ENOSF1, ENPEP, ENPP3, ENPP6, EPB41L1, EPHA2, EPHX1, EPHX2, EPPK1, EPRS1, EPS8, EPS8L1, EPS8L2, ERGIC1, ERLIN1, ERLIN2, ERMP1, ERO1A, ERP29, ERP44, ESD, ESRP1, ESYT1, ESYT2, ETF1, ETFA, ETFB, ETFDH, ETHE1, EVPL, EXOC2, EXOC3, EXOC4, EXOC5, EXOC7, EXOC8, EZR, F11, F11R, F2, F9, FABP1, FABP3, FABP5, FAH, FAHD1, FAM151A, FAM162A, FAM3C, FAM3D, FARSA, FARSB, FASN, FAT4, FBLN1, FBP1, FCGBP, FCHO2, FCN2, FDXR, FECH, FERMT3, FGA, FGB, FGG, FGL2, FH, FKBP1A, FKBP4, FLG, FLII, FLNA, FLNB, FLOT1, FLOT2, FMO1, FN1, FN3K, FNBP1L, FNTA, FOLR1, FREM2, FRK, FSCN1, FTCD, FTH1, FTL, FUCA1, FUCA2, G3BP1, G6PD, GAA, GALC, GALE, GALK1, GALK2, GALM, GALNS, GALNT1, GALNT18, GALNT3, GAMT, GAN, GANAB, GAPDH, GAPDHS, GART, GAS6, GATD3, GATM, GBA1, GBE1, GBP2, GBP6, GC, GCA, GCLC, GCN1, GDA, GDI1, GDI2, GDPD3, GET3, GFPT1, GFUS, GGACT, GGCT, GGH, GGT1, GGT6, GHITM, GIPC1, GIPC2, GK, GLA, GLB1, GLG1, GLO1, GLOD4, GLRX, GLRX3, GLS, GLTP, GLUD1, GLUL, GLYAT, GM2A, GMDS, GMPPA, GMPPB, GMPR2, GNA11, GNA13, GNA15, GNAI1, GNAI2, GNAI3, GNAQ, GNAS, GNB1, GNB2, GNE, GNG12, GNG5, GNG7, GNPDA1, GNS, GOT1, GOT2, GPC3, GPC4, GPD1, GPD1L, GPD2, GPI, GPR155, GPRC5A, GPRC5B, GPRC5C, GPS1, GPT, GPX1, GPX3, GPX4, GRB2, GRB7, GRHPR, GRTP1, GSN, GSR, GSS, GSTA1, GSTA2, GSTK1, GSTM1, GSTM2, GSTM3, GSTO1, GSTP1, GSTT1, GUK1, GUSB, GYS1, GYS2, H1-0, H1-5, HAAO, HACD2, HACD3, HACL2, HADH, HADHA, HADHB, HAGH, HARS1, HBB, HBD, HDAC6, HDHD2, HDLBP, HEBP1, HEBP2, HECTD1, HEXA, HEXB, HGD, HGS, HIBADH, HIBCH, HINT1, HINT2, HINT3, HIP1R, HK1, HK2, HK3, HLA-A, HLA-C, HLA-DRA, HM13, HMGCL, HMGCS1, HMGCS2, HMOX1, HMOX2, HNRNPA1, HNRNPA2B1, HNRNPA3, HNRNPC, HNRNPD, HNRNPH1, HNRNPH2, HNRNPK, HNRNPL, HNRNPM, HNRNPR, HNRNPU, HNRNPUL2, HP, HPD, HPGD, HPN, HPRT1, HPX, HRG, HRNR, HSD11B2, HSD17B10, HSD17B12, HSD17B4, HSD17B8, HSDL2, HSP90AA1, HSP90AB1, HSP90B1, HSPA12A, HSPA2, HSPA4, HSPA4L, HSPA5, HSPA6, HSPA8, HSPA9, HSPB1, HSPD1, HSPG2, HSPH1, HTATIP2, HUWE1, HYAL1, HYOU1, IAH1, IARS1, IARS2, IDE, IDH1, IDH2, IDH3A, IDI1, IGFALS, IGFBP7, IGLL5, IGSF8, IL18, IL1RN, IL36A, IL36RN, ILF2, ILK, IMMT, IMPA2, IMPDH2, INHBE, INPP1, IPO5, IPO7, IQGAP1, IQGAP2, ISLR, ISOC1, ISOC2, IST1, ITCH, ITGA3, ITGAM, ITGAV, ITGB1, ITGB2, ITIH2, ITIH3, ITIH4, ITM2B, IVD, IVL, JCHAIN, JUP, KALRN, KARS1, KCTD12, KHK, KIF12, KIF13B, KIF21A, KIF3A, KIF5B, KIFAP3, KL, KLK10, KLK12, KLK13, KMO, KNG1, KPNA3, KPNA4, KPNB1, KRAS, KRIT1, KRT1, KRT10, KRT12, KRT13, KRT14, KRT15, KRT16, KRT17, KRT18, KRT19, KRT2, KRT23, KRT3, KRT4, KRT5, KRT6A, KRT6B, KRT6C, KRT7, KRT72, KRT73, KRT74, KRT75, KRT76, KRT77, KRT78, KRT8, KRT80, KRT82, KRT9, KYAT3, LAMP1, LAMP2, LAMTOR1, LANCL1, LAP3, LARS1, LASP1, LBP, LBR, LCAT, LCN2, LCP1, LDHA, LDHB, LETM1, LGALS3, LGALS3BP, LIN7C, LLGL2, LMAN1, LMAN2, LMNA, LMNB1, LMNB2, LMO7, LNPEP, LONP1, LPL, LRBA, LRG1, LRP2, LRPPRC, LRRC47, LRRC57, LRRC59, LRRK2, LSS, LTA4H, LTF, LY6D, LYN, LYPLA1, LYPLA2, LYPLAL1, LYZ, MAB21L4, MACROD1, MACROH2A1, MAGT1, MAL2, MAN1A1, MAN1C1, MAN2A1, MAN2B1, MAN2B2, MAOA, MAOB, MAP2K1, MAPK1, MAPK13, MAPK14, MAPK3, MAPRE1, MARCHF2, MARCKS, MASP2, MAT2A, MCCC1, MCCC2, MCTS1, MDH1, MDH2, ME1, MEAK7, MEGF8, MELTF, MEMO1, METAP1, MFAP4, MFGE8, MGAM, MGAT1, MGAT5, MGLL, MGST1, MGST2, MGST3, MIF, MINDY1, MIOX, MITD1, MLEC, MME, MMP9, MMUT, MNDA, MOGS, MPI, MPO, MPP7, MPST, MRI1, MSN, MSRA, MT-CO2, MTCH2, MTHFD1, MTPN, MUC1, MUC21, MUC4, MUC5B, MVB12A, MVB12B, MVD, MVK, MVP, MX1, MXRA5, MXRA8, MYD88, MYH10, MYH14, MYH9, MYL6, MYO15A, MYO18A, MYO1B, MYO1C, MYO1D, MYO1E, MYO5B, MYO6, MYOC, MYOF, NACA, NADSYN1, NAGA, NAGK, NAGLU, NAMPT, NANS, NAP1L4, NAPA, NAPRT, NAPSA, NARS1, NAT8, NAXE, NBEAL2, NCCRP1, NCF1, NCK2, NCKAP1, NCSTN, NDRG1, NDRG2, NDUFA10, NDUFA11, NDUFA12, NDUFA13, NDUFA9, NDUFB10, NDUFB4, NDUFB9, NDUFS1, NDUFS2, NDUFS3, NDUFS8, NDUFV1, NDUFV2, NEBL, NEDD4L, NEU1, NHERF1, NHERF2, NIBAN1, NIBAN2, NID1, NIPSNAP1, NIPSNAP2, NIT1, NIT2, NLRX1, NNT, NONO, NPC1, NPEPPS, NPHS1, NPHS2, NPLOC4, NPM1, NQO2, NRAS, NRBP1, NSDHL, NSF, NSFL1C, NT5C, NT5C2, NT5C3A, NUBP2, NUCB1, NUCB2, NUCLEOLIN, NUMA1, NUTF2, OAF, OGA, OGDH, OLA1, OLFM4, OPA1, OPLAH, OPTN, ORM1, OSBP, OSTF1, OTUB1, OVGP1, OXCT1, OXSR1, P2RX4, P4HB, PA2G4, PACSIN2, PACSIN3, PAFAH1B1, PAFAH1B2, PAFAH1B3, PAH, PAICS, PAK4, PALS1, PAPSS2, PARD6B, PARK7, PARP4, PATJ, PBLD, PC, PCBP1, PCBP2, PCCA, PCCB, PCK1, PCK2, PCMT1, PCOLCE, PCYOX1, PCYT2, PDCD10, PDCD6, PDCD6IP, PDE12, PDE8A, PDHA1, PDHB, PDIA3, PDIA4, PDIA6, PDLIM1, PDLIM2, PDLIM5, PDXK, PDZK1, PDZK1IP1, PEBP1, PEF1, PEPD, PERP, PFKL, PFKM, PFKP, PFN1, PFN2, PGAM1, PGD, PGK1, PGLS, PGLYRP1, PGLYRP2, PGM1, PGM2, PGM3, PGRMC1, PGRMC2, PHB1, PHB2, PHGDH, PHPT1, PHYHD1, PICALM, PIGR, PIP, PIP4K2C, PITHD1, PITPNA, PITPNB, PKD2, PKLR, PKM, PKN2, PKP1, PKP3, PLA2G4D, PLAA, PLAU, PLBD1, PLCD1, PLCG2, PLD3, PLEC, PLG, PLIN3, PLLP, PLP2, PLPBP, PLPP1, PLS1, PLS3, PLSCR1, PLXNB2, PMVK, PNP, PNPO, PODXL, POF1B, POR, PPA1, PPA2, PPCS, PPIA, PPIB, PPIC, PPIF, PPL, PPME1, PPP1CA, PPP1CB, PPP1R13L, PPP1R7, PPP2R1A, PPP2R2A, PPP2R5A, PPP4R1, PPP6C, PPT1, PRCP, PRDX1, PRDX2, PRDX3, PRDX5, PRDX6, PREP, PRG2, PRKAA1, PRKAB1, PRKAG1, PRKAR1A, PRKAR2A, PRKCA, PRKCD, PRKCI, PRKCSH, PRKCZ, PRKDC, PRMT5, PROM1, PROM2, PROZ, PRSS23, PRSS27, PRSS8, PRTN3, PRXL2A, PRXL2B, PSAP, PSAT1, PSCA, PSMA1, PSMA2, PSMA3, PSMA4, PSMA5, PSMA6, PSMA7, PSMB1, PSMB2, PSMB3, PSMB4, PSMB5, PSMB6, PSMB7, PSMB8, PSMC1, PSMC2, PSMC3, PSMC4, PSMC5, PSMC6, PSMD1, PSMD11, PSMD12, PSMD13, PSMD14, PSMD2, PSMD3, PSMD5, PSMD6, PSMD7, PSMD8, PSME1, PSME2, PTBP1, PTBP3, PTER, PTGDS, PTGES3, PTGR1, PTK6, PTPA, PTPN1, PTPN11, PTPN13, PTPN23, PTPN6, PTPRC, PTPRJ, PTPRO, PTPRS, PTTG1IP, PYCARD, PYGB, PYGL, QDPR, QPCT, QPRT, QSOX1, RAB10, RAB11B, RAB11FIP1, RAB12, RAB13, RAB14, RAB17, RAB18, RAB1A, RAB1B, RAB21, RAB22A, RAB25, RAB27A, RAB27B, RAB29, RAB2A, RAB33B, RAB35, RAB3A, RAB3D, RAB3GAP2, RAB43, RAB5A, RAB5B, RAB5C, RAB6A, RAB7A, RAB8A, RAB8B, RABGAP1, RABGGTA, RAC1, RAC2, RACK1, RAD23B, RALA, RALB, RAN, RAP1A, RAP1GDS1, RAP2B, RAPGEF3, RARRES2, RARS1, RASAL1, RBM47, RBP4, RBP5, RDH10, RDH11, RDH12, RDX, REEP5, RELCH, RENBP, RHCG, RHOA, RHOB, RHOF, RHOG, RIDA, RNASE2, RNASE4, RND3, RNF13, RNF39, RNH1, RNPEP, RO60, ROBO4, RP2, RPL10A, RPL11, RPL12, RPL13, RPL13A, RPL14, RPL15, RPL18, RPL18A, RPL21, RPL22, RPL23, RPL24, RPL27, RPL27A, RPL28, RPL3, RPL30, RPL31, RPL32, RPL34, RPL35, RPL35A, RPL37A, RPL4, RPL5, RPL6, RPL7, RPL7A, RPL8, RPL9, RPLP0, RPLP1, RPLP2, RPN1, RPN2, RPS11, RPS12, RPS13, RPS14, RPS15A, RPS16, RPS18, RPS19, RPS2, RPS20, RPS23, RPS24, RPS25, RPS29, RPS3, RPS3A, RPS4X, RPS5, RPS6, RPS6KA3, RPS7, RPS8, RPS9, RPSA, RRAS, RRAS2, RTCA, RTCB, RTN3, RTN4, RUVBL1, RUVBL2, S100A10, S100A11, S100A14, S100A16, S100A6, S100A8, S100A9, S100P, SACK1H, SACM1L, SAMD9, SAMHD1, SAMM50, SAR1A, SBDS, SBSN, SCAMP2, SCARB2, SCCPDH, SCEL, SCFD1, SCIN, SCP2, SCPEP1, SCRN1, SCRN2, SDCBP, SDCBP2, SDHA, SDHB, SDR16C5, SDR9C7, SDSL, SEC11A, SEC13, SEC22B, SEC23A, SEC23B, SEC24C, SEC31A, SEC61A1, SEC61B, SECTM1, SELENBP1, SEMA5A, SEPTIN10, SEPTIN7, SEPTIN8, SEPTIN9, SERINC1, SERPINA1, SERPINA3, SERPINA4, SERPINA5, SERPINA6, SERPINA7, SERPINB1, SERPINB12, SERPINB13, SERPINB2, SERPINB3, SERPINB4, SERPINB5, SERPINB6, SERPINC1, SERPIND1, SERPINF1, SERPINF2, SERPING1, SF3B3, SFN, SFPQ, SFRP1, SFXN1, SGPL1, SGSH, SGTA, SH3BGRL, SH3BGRL2, SH3BGRL3, SH3BP4, SH3GL1, SH3GLB1, SH3GLB2, SHMT1, SHMT2, SHPK, SIAE, SKIC3, SKIC8, SLC11A2, SLC12A1, SLC12A3, SLC12A6, SLC13A2, SLC13A3, SLC15A2, SLC17A3, SLC17A5, SLC1A1, SLC22A11, SLC22A12, SLC22A13, SLC22A2, SLC22A4, SLC22A5, SLC22A6, SLC22A8, SLC23A1, SLC25A1, SLC25A10, SLC25A11, SLC25A12, SLC25A13, SLC25A24, SLC25A3, SLC25A4, SLC25A5, SLC25A6, SLC26A4, SLC27A2, SLC27A4, SLC28A1, SLC2A1, SLC2A5, SLC30A7, SLC36A2, SLC3A1, SLC3A2, SLC44A1, SLC44A2, SLC44A4, SLC47A1, SLC4A1, SLC4A4, SLC5A1, SLC5A10, SLC5A11, SLC5A12, SLC5A2, SLC5A8, SLC5A9, SLC6A19, SLC7A8, SLCO4C1, SLK, SMIM1, SMIM24, SMIM5, SMO, SMPDL3B, SMS, SNAP23, SNCG, SND1, SNF8, SNRPD3, SNX1, SNX12, SNX18, SNX2, SNX3, SNX4, SNX5, SNX6, SNX9, SOD1, SOD2, SOD3, SORD, SORT1, SPAG9, SPAST, SPCS2, SPCS3, SPINK5, SPP1, SPP2, SPR, SPRR3, SPTAN1, SPTBN1, SPTBN2, SPTLC1, SQOR, SQSTM1, SRC, SRI, SRP68, SSH3, SSR4, ST13, STAM2, STAMBP, STARD10, STAT1, STAT3, STEAP4, STK11, STK24, STK39, STOM, STOML2, STRADB, STRAP, STRN, STT3A, STT3B, STUB1, STX12, STX3, STX7, STXBP2, STXBP3, SUCLA2, SUCLG1, SUCLG2, SUCNR1, SUGT1, SULT1C2, SULT2B1, SUN2, SURF4, SUSD2, SYK, SYNCRIP, SYNGR2, SYPL1, SYTL1, TACSTD2, TAGLN2, TALDO1, TAOK1, TAOK3, TAP1, TAPBP, TARDBP, TARS1, TAX1BP3, TBC1D10A, TCAF2, TCP1, TECR, TF, TFG, TGFBR3, TGM1, TGM3, TGM5, THBS1, THEM6, THY1, TIMP1, TJP1, TJP2, TKFC, TKT, TLN1, TLR3, TM7SF2, TM7SF3, TM9SF2, TM9SF3, TM9SF4, TMBIM1, TMCO1, TMED10, TMED2, TMED3, TMED4, TMED9, TMEM106B, TMEM109, TMEM192, TMEM205, TMEM256, TMEM33, TMEM43, TMEM63A, TMOD3, TMPRSS11B, TMPRSS11D, TMPRSS11E, TMPRSS2, TMT1A, TMX1, TNFAIP2, TNPO3, TOGARAM1, TOLLIP, TOM1, TOM1L1, TOM1L2, TOMM40, TOMM70, TP53I3, TPI1, TPM3, TPMT, TPP1, TPP2, TPRG1, TPT1, TRAP1, TREH, TRHDE, TRIM16, TRIM25, TRIM29, TRIM47, TRIP10, TRPV5, TSG101, TSPAN1, TSPAN3, TSPAN4, TSPAN6, TSPO, TST, TTC22, TTC38, TTLL12, TTR, TTYH3, TUBA1C, TUBA4A, TUBB, TUBB3, TUBB4A, TUBB4B, TUBB6, TUBB8, TUFM, TWF1, TWF2, TXN, TXNDC17, TXNDC5, TXNL1, TXNRD1, TYMP, UBA1, UBA6, UBE2K, UBE2L3, UBE2N, UBL3, UBR4, UBXN6, UCHL1, UCHL3, UEVLD, UFL1, UFM1, UGDH, UGGT1, UGP2, UGT2B7, ULK3, UMOD, UMPS, UNC13D, UNC45A, UPB1, UPF1, UPK1A, UPK1B, UPK2, UPK3A, UPP1, UQCRC1, UQCRC2, UQCRFS1, UQCRQ, USO1, USP14, USP5, USP7, USP9X, VAPA, VARS1, VASN, VASP, VAT1, VAV3, VCL, VCP, VDAC1, VDAC2, VDAC3, VIL1, VIM, VMO1, VNN1, VNN2, VPS25, VPS26A, VPS28, VPS29, VPS35, VPS36, VPS37B, VPS37D, VPS4A, VPS4B, VTA1, VTN, WARS1, WASF2, WASHC5, WASL, WDR1, WDR26, XPNPEP1, XPNPEP2, XPO1, XPO7, XPOT, XRCC5, XRCC6, XYLB, YARS1, YES1, YKT6, YOD1, YWHAB, YWHAE, YWHAG, YWHAH, YWHAQ, YWHAZ, ZDHHC1, ZG16B, ZMPSTE24, ZNF185
